Source: Rummagene, which extracts columns of genes from supplementary tables. Genes are given as human symbols even where the study used another organism, and not in the table's order.

Genes (479): ACTB, ACTR2, ACTR3, ADAP1, ADRB2, AGPAT4, AGTRAP, AHI1, AKAP7, AKIRIN1, AKIRIN2, AMD1, ANKRD28, ANKRD37, ANXA2R, ANXA4, ANXA6, APOD, AREG, ARF4, ARHGAP18, ARHGAP30, ARID4B, ARL4A, ARL4C, ARL5A, ARL6IP5, ARPC2, ARPC4, ARPC5, ARRDC3, ASXL2, ATF3, ATP1B1, ATP1B3, ATP2B4, ATP5MC3, ATP5PB, ATP6V0B, ATP6V0E1, BCAS2, BCL6, BIN1, BLOC1S4, BRD2, BRK1, BTF3, BTG2, BTN3A2, BTN3A3, C1QA, C1QB, C1QC, C1orf162, C1orf21, C1orf56, CACNA2D2, CACYBP, CALM2, CAMK4, CAP1, CAPG, CAPN2, CASP3, CBLB, CCDC112, CCDC28B, CCND3, CCNH, CCNL1, CCR4, CCR6, CD160, CD164, CD247, CD28, CD47, CD52, CD53, CD55, CD83, CD96, CDC14A, CDC42, CDC42SE1, CDKN1A, CDKN2AIP, CDV3, CEBPZ, CENPC, CENPF, CHD1, CITED2, CLDND1, CLIC1, CLIC5, CLK1, CMC1, CMTM7, CMTM8, CNOT6L, COX5B, CRBN, CRYBG1, CSF1, CSRNP1, CTLA4, CX3CR1, CXCL3, CXCR1, CXCR2, CXCR4, CXCR6, CYB561D2, CYFIP2, CYSTM1, CYTIP, DBI, DIAPH1, DNAJB4, DOCK10, DPP4, DTHD1, DUSP1, DUSP10, DUSP2, DYNLT1, DZIP3, EFHD2, EFNA5, EGR1, EIF4A2, ELL2, EML4, EPHX4, ERO1B, EZR, FAM43A, FAM53C, FBXO6, FCER1G, FCGR3A, FCRL6, FGFBP2, FGR, FN1, FNDC3B, FOSL2, FOXP1, FRMD4B, FYB1, FYN, G3BP2, GADD45A, GBP1, GCC2, GCSAM, GFOD1, GK5, GLRX, GLS, GLUL, GNAI2, GNLY, GOLGB1, GPBP1, GPR155, GPR171, GPR35, GPSM3, GRPEL1, GTF2B, GZMA, GZMK, H1-10, H2AC25, H2AZ1, H2BC11, H2BC15, H4C3, HCLS1, HENMT1, HIVEP2, HIVEP3, HLA-A, HLA-B, HLA-C, HLA-DPA1, HLA-DPB1, HLA-DRA, HLA-DRB1, HLA-E, HLA-F, HMGB2, HMGCS1, HMGN3, HNRNPAB, HNRNPH1, HOPX, HSP90AB1, HSPA1A, HSPA1B, HSPA6, HSPD1, HSPE1, ICOS, ID3, IER5, IFNGR1, IGF2R, IL10, IL2, IL7R, INPP4A, INPP4B, IRF4, ISG20L2, ITGA1, ITM2C, IVNS1ABP, JAK1, JMY, JTB, JUN, KIAA2013, KLF3, LAMTOR2, LFNG, LMNA, LNPEP, LPCAT1, LRRFIP1, LTB, LTC4S, LUZP1, LYST, MACF1, MAPK14, MARCKSL1, MARCO, MAT2A, MCL1, MED10, MGAT5, MMP23B, MUC1, MYD88, MYLIP, NABP1, NASP, NCBP2AS2, NCK2, NDUFA10, NDUFA2, NDUFB3, NDUFS5, NDUFS6, NEDD9, NEU1, NFE2L2, NFKB1, NFKBIZ, NIBAN1, NMUR1, NPM1, NPRL2, NR3C1, NR4A2, NSG1, NUCLEOLIN, OCIAD2, ODC1, ODF2L, ORMDL1, OXNAD1, PAFAH2, PALLD, PARP8, PASK, PATJ, PDCD1, PDCL3, PDE4B, PDE4D, PDGFRB, PELO, PERP, PGC, PHF1, PIK3R1, PIM1, PITHD1, PLAC8, PLEK, PLEKHO1, PLK2, PLK3, PNRC1, POU3F1, PPIL4, PPM1L, PPP1CB, PPP1R10, PPP1R18, PPP1R2, PRDM1, PRELID1, PRMT9, PROK2, PRRC2C, PSMA5, PSMB1, PSMB8, PSMB9, PTGER4, PTMA, PTP4A1, PTP4A2, PTPN18, PTPN22, PTPN4, PYHIN1, RAB29, RANBP2, RAP2B, RASGEF1B, RASSF1, RBM8A, RBMS1, RBPJ, RCAN3, REL, RER1, RETREG1, RGS1, RGS16, RGS2, RHOA, RHOB, RHOH, RHOU, RIPOR2, RPA2, RPL11, RPL14, RPL15, RPL22L1, RPL29, RPL32, RPL34, RPL35A, RPL37, RPS12, RPS14, RPS18, RPS23, RPS27, RPS3A, RPS6KA1, RPS8, RPSA, RSRP1, RUNX3, RYBP, S100A10, S100A11, S100A4, S100A6, S100A8, S100A9, S1PR1, SAMD3, SCGB3A1, SCGB3A2, SCP2, SELENOK, SENP7, SERINC5, SERP1, SERPINB1, SERPINB6, SFPQ, SFTA2, SFTPB, SGK1, SH2D2A, SH3BGRL3, SH3BP2, SH3BP5, SKIL, SLC1A7, SLC30A1, SLC34A2, SLC39A7, SLCO4C1, SLF1, SMAP2, SMIM3, SNRPE, SNX9, SOX13, SPCS3, SPINK2, SPON2, SPRY1, SQSTM1, SRGAP3, SRP9, SRSF7, SSBP3, SSR2, ST6GAL1, STING1, STK17B, STK38, SYNE1, SYTL1, SYTL3, TAGAP, TAGLN2, TAP1, TAPBP, TBL1XR1, TCF7, TENT5C, TFDP2, TFEB, TGFBR3, TIGIT, TIPARP, TIPE2, TLK1, TM4SF19, TMBIM1, TMED9, TMEM14C, TMEM181, TMEM200A, TMEM59, TMSB10, TNFAIP3, TNFRSF14, TNFRSF9, TNIP3, TPM3, TRA2A, TRA2B, TRAF3IP3, TRAT1, TREM1, TSC22D2, TSLIG1, TSPAN2, TSTD1, TUBA4A, TUBB2A, TXNIP, UBE2B, UBE2F, UCHL5, UHMK1, ULBP2, VAMP5, VAMP8, VCAM1, WDR1, WDR33, XCL1, XCL2, YPEL5, YWHAQ, ZAP70, ZBTB20, ZC3H12A, ZEB2, ZFAND2A, ZFP36L2, ZNF165, ZNF683
Column: 12943_2025_2497_MOESM1_ESM.xlsx-Table_S7-Table_S7_Different_expression_genes_of_CD8_T_branches_in_transcriptional_trajectory

Genes (481): ACTB, ACTR2, ACTR3, ADAP1, ADRB2, AGPAT4, AGTRAP, AHI1, AKAP7, AKIRIN1, AKIRIN2, AMD1, ANKRD28, ANKRD37, ANXA2R, ANXA4, ANXA6, APOD, AREG, ARF4, ARHGAP18, ARHGAP30, ARID4B, ARL4A, ARL4C, ARL5A, ARL6IP5, ARPC2, ARPC4, ARPC5, ARRDC3, ASXL2, ATF3, ATP1B1, ATP1B3, ATP2B4, ATP5MC3, ATP5PB, ATP6V0B, ATP6V0E1, BCAS2, BCL6, BIN1, BLOC1S4, BRD2, BRK1, BTF3, BTG2, BTN3A2, BTN3A3, C1QA, C1QB, C1QC, C1orf162, C1orf21, C1orf56, CACNA2D2, CACYBP, CALM2, CAMK4, CAP1, CAPG, CAPN2, CASP3, CAST, CBLB, CCDC112, CCDC28B, CCND3, CCNH, CCNL1, CCR4, CCR6, CD160, CD164, CD247, CD28, CD47, CD52, CD53, CD55, CD83, CD96, CDC14A, CDC42, CDC42SE1, CDKN1A, CDKN2AIP, CDV3, CEBPZ, CENPC, CENPF, CHD1, CITED2, CLDND1, CLIC1, CLIC5, CLK1, CMC1, CMTM7, CMTM8, CNOT6L, COX5B, CRBN, CRYBG1, CSF1, CSRNP1, CTLA4, CX3CR1, CXCL3, CXCR1, CXCR2, CXCR4, CXCR6, CYB561D2, CYFIP2, CYSTM1, CYTIP, DBI, DIAPH1, DNAJB4, DOCK10, DPP4, DTHD1, DUSP1, DUSP10, DUSP2, DYNLT1, DZIP3, EFHD2, EFNA5, EGR1, EIF4A2, ELL2, EML4, EPHX4, ERO1B, EZR, FAM43A, FAM53C, FBXO6, FCER1G, FCGR3A, FCRL6, FGFBP2, FGR, FN1, FNDC3B, FOSL2, FOXP1, FRMD4B, FYB1, FYN, G3BP2, GADD45A, GBP1, GCC2, GCSAM, GFOD1, GK5, GLRX, GLS, GLUL, GNAI2, GNLY, GOLGB1, GPBP1, GPR155, GPR171, GPR35, GPSM3, GRPEL1, GTF2B, GZMA, GZMK, H1-10, H2AC25, H2AZ1, H2BC11, H2BC15, H4C3, HCLS1, HENMT1, HIVEP2, HIVEP3, HLA-A, HLA-B, HLA-C, HLA-DPA1, HLA-DPB1, HLA-DRA, HLA-DRB1, HLA-E, HLA-F, HMGB2, HMGCS1, HMGN3, HNRNPAB, HNRNPH1, HOPX, HSP90AB1, HSPA1A, HSPA1B, HSPA6, HSPD1, HSPE1, ICOS, ID3, IER5, IFNGR1, IGF2R, IL10, IL2, IL7R, INPP4A, INPP4B, IRF4, ISG20L2, ITGA1, ITM2C, IVNS1ABP, JAK1, JMY, JTB, JUN, KIAA2013, KLF3, LAMTOR2, LFNG, LMNA, LNPEP, LPCAT1, LRRFIP1, LTB, LTC4S, LUZP1, LYST, MACF1, MAPK14, MARCKSL1, MARCO, MAT2A, MCL1, MED10, MGAT5, MMP23B, MUC1, MYD88, MYLIP, NABP1, NASP, NBL1, NCBP2AS2, NCK2, NDUFA10, NDUFA2, NDUFB3, NDUFS5, NDUFS6, NEDD9, NEU1, NFE2L2, NFKB1, NFKBIZ, NIBAN1, NMUR1, NPM1, NPRL2, NR3C1, NR4A2, NSG1, NUCLEOLIN, OCIAD2, ODC1, ODF2L, ORMDL1, OXNAD1, PAFAH2, PALLD, PARP8, PASK, PATJ, PDCD1, PDCL3, PDE4B, PDE4D, PDGFRB, PELO, PERP, PGC, PHF1, PIK3R1, PIM1, PITHD1, PLAC8, PLEK, PLEKHO1, PLK2, PLK3, PNRC1, POU3F1, PPIL4, PPM1L, PPP1CB, PPP1R10, PPP1R18, PPP1R2, PRDM1, PRELID1, PRMT9, PROK2, PRRC2C, PSMA5, PSMB1, PSMB8, PSMB9, PTGER4, PTMA, PTP4A1, PTP4A2, PTPN18, PTPN22, PTPN4, PYHIN1, RAB29, RANBP2, RAP2B, RASGEF1B, RASSF1, RBM8A, RBMS1, RBPJ, RCAN3, REL, RER1, RETREG1, RGS1, RGS16, RGS2, RHOA, RHOB, RHOH, RHOU, RIPOR2, RPA2, RPL11, RPL14, RPL15, RPL22L1, RPL29, RPL32, RPL34, RPL35A, RPL37, RPS12, RPS14, RPS18, RPS23, RPS27, RPS3A, RPS6KA1, RPS8, RPSA, RSRP1, RUNX3, RYBP, S100A10, S100A11, S100A4, S100A6, S100A8, S100A9, S1PR1, SAMD3, SCGB3A1, SCGB3A2, SCP2, SELENOK, SENP7, SERINC5, SERP1, SERPINB1, SERPINB6, SFPQ, SFTA2, SFTPB, SGK1, SH2D2A, SH3BGRL3, SH3BP2, SH3BP5, SKIL, SLC1A7, SLC30A1, SLC34A2, SLC39A7, SLCO4C1, SLF1, SMAP2, SMIM3, SNRPE, SNX9, SOX13, SPCS3, SPINK2, SPON2, SPRY1, SQSTM1, SRGAP3, SRP9, SRSF7, SSBP3, SSR2, ST6GAL1, STING1, STK17B, STK38, SYNE1, SYTL1, SYTL3, TAGAP, TAGLN2, TAP1, TAPBP, TBL1XR1, TCF7, TENT5C, TFDP2, TFEB, TGFBR3, TIGIT, TIPARP, TIPE2, TLK1, TM4SF19, TMBIM1, TMED9, TMEM14C, TMEM181, TMEM200A, TMEM59, TMSB10, TNFAIP3, TNFRSF14, TNFRSF9, TNIP3, TPM3, TRA2A, TRA2B, TRAF3IP3, TRAT1, TREM1, TSC22D2, TSLIG1, TSPAN2, TSTD1, TUBA4A, TUBB2A, TXNIP, UBE2B, UBE2F, UCHL5, UHMK1, ULBP2, VAMP5, VAMP8, VCAM1, WDR1, WDR33, XCL1, XCL2, YPEL5, YWHAQ, ZAP70, ZBTB20, ZC3H12A, ZEB2, ZFAND2A, ZFP36L2, ZNF165, ZNF683
Column: 12943_2025_2497_MOESM1_ESM.xlsx-Table_S7-Unnamed_4

Paper: PMC12659132
